Source: Rummagene, which extracts columns of genes from supplementary tables. Genes are given as human symbols even where the study used another organism, and not in the table's order.

Genes (10): ANGPT1 COG6 IL23R IL2RA NAA25 PRDM1 PTPN2 PTPN22 STAT4 TMEM39A
Column: v1.xml-Table_2-locus; v1.xml-Table_3-locus

Genes (7): ANGPT1 COG6 MAF NAA25 PTPN2 PTPN22 STAT4
Column: v1.xml-Table_4-locus

Genes (10): AFF3 CTLA4 IL2RA IL7R NAA25 PRKCQ PTPN22 STAT4 TNFAIP3 VTCN1
Column: v1.xml-Table_5-locus

Paper: PMC2970764
